Gene lists read by software from the paper's tables and supplementary files (Rummagene). Names were converted to human gene symbols, whatever the organism studied; row order is not kept.

Genes (42): PIK3R3, RAB7A, EIF2AK3, IGF1R, ATG2B, PIK3CB, PTEN, PIK3R1, MTMR4, TP53INP2, HIF1A, VMP1, RB1CC1, EIF2S1, TSC1, WIPI2, BCL2, STX17, DDIT4, LAMP2, ULK2, MTOR, RRAS2, PIK3R4, PIK3CA, RUBCN, ATG12, SNAP29, NRAS, RAB33B, EIF2AK4, KRAS, MTMR3, UVRAG, ATG5, IRS1, ITPR1, IRS2, SH3GLB1, MAP3K7, PDPK1, RRAGD
Column: fonc-11-744940.nxml--ceRNA
Caption: which accounted for 38.5% of the genes in the autophagy pathway. As shown in **Table 1**  SLC7A11 regulate 42 autophagy genes functioned as a ceRNA in 32 types tumorsRAB33BSTX17HIF1AATG2BUVRAGEIF2AK4RB1CC1LAMP2PIK3R3ITPR1KRASNRASVMP1EIF2S1EIF2AK3PDPK1SH3GLB1MTORPIK3CAATG5PIK3R1MAP3K7ATG12IRS1WIPI2PIK3R4BCL2MTMR3PIK3CBRRAS2DDIT4MTMR4RUBCNTSC1PTENIGF1RIRS2TP53INP2ULK2RRAGDRAB7ASNAP29

Paper: PMC8591223
